Paper: PMC3251308
Gene lists read by software from the paper's tables and supplementary files (Rummagene). Names were converted to human gene symbols, whatever the organism studied; row order is not kept.

Column: v1.xml-Table_1-GENE; v1.xml-Table_2-GENE
Genes (6): CETP, SCARB1, APOF, LCAT, LIPC, LPL
